Paper: PMC10734512
Gene lists read by software from the paper's tables and supplementary files (Rummagene). Names were converted to human gene symbols, whatever the organism studied; row order is not kept.

Column: jvi.01369-23-s0001.xlsx-Sheet1-Unnamed_2
Caption: jvi.01369-23-s0003.xlsxNGS analysis of minor variants at the codon position 232 of nsp6 in camel MERS-CoV isolates  Click here for additional data file
Genes (10): ACTB, CCL2, CCL5, GAPDH, IFNAR1, IFNB1, IL6, ISG15, MX1, TNF
